Source: Rummagene, which extracts columns of genes from supplementary tables. Genes are given as human symbols even where the study used another organism, and not in the table's order.

Genes (552): ABHD12, ABLIM1, ABTB2, ACAP2, ACOT9, ACSBG1, ADAM11, ADARB2, ADCY2, ADGRD1, ADGRG6, ADIPOR2, ADRA2A, AGBL5, AGO2, AIDA, AKAP11, AKAP12, AKAP14, ALDH1L2, ALDH5A1, ALDOC, AMD1, AMOT, AMOTL1, ANGPTL4, ANO5, ANOS1, ANTXRL, ANXA1, APBB2, APCDD1, AQP4, ARFGAP1, ARFGEF3, ARHGAP15, ARHGAP28, ARHGAP42, ARHGEF16, ARID4A, ARID5B, ASCL1, ASXL3, ATCAY, ATF7, ATG13, ATP2C2, ATP5MC2, ATP6V1A, AZI2, BAG1, BAHD1, BCL11B, BCL2, BCO2, BLVRA, BPGM, BPNT2, BRF1, BROX, C1S, CABLES1, CACNA1G, CACNG5, CALD1, CALN1, CAMTA1, CARHSP1, CBFB, CBLN2, CCDC127, CCDC50, CCDC62, CCN2, CCND1, CCSAP, CD109, CD164, CD44, CDC42BPA, CDCP1, CDH18, CDH19, CDK14, CEBPA, CES2, CFAP210, CHST15, CIART, CIPC, CLPTM1L, CLXN, CMTM3, CMTR1, CNMD, CNNM2, COL15A1, COL19A1, COL26A1, COL2A1, COL5A2, COL8A2, COPE, CORIN, CPNE3, CRABP2, CRACD, CRYGN, CSGALNACT1, CSRP2, CTDSPL, CTSD, CTTN, CUBN, CUEDC1, CUX1, DAAM2, DENND2B, DERL1, DIRAS3, DISP2, DLX2, DMAC1, DMD, DNM1, DOCK2, DPY19L1, DPY19L4, DRC9, DRP2, DSC1, DTYMK, DUS4L, DYNLT3, EDARADD, EEIG1, EIF5A2, ELMOD2, ELOVL5, EMILIN3, EML4, ENPP2, ENSA, ENTPD3, EPAS1, EPHA4, EPS8, EPYC, ERG, ERICH3, ERICH6, ERMP1, ERN2, ETS1, ETV1, EXOC2, EXT2, FAM117B, FAM204A, FAM217B, FAR1, FBXL5, FBXL7, FCHSD2, FDXACB1, FGF13, FGF17, FGFRL1, FIBIN, FKBP9, FOSL2, FOXG1, FOXJ2, FOXO3, FOXRED2, FRMD1, FRMD5, FRMD6, FRZB, FYCO1, FZD4, GABARAPL1, GALC, GALNT2, GASK1A, GBGT1, GHR, GJA1, GJA5, GMFB, GNA13, GOLM1, GPD1L, GRAMD2B, GRHL2, GRIN3B, GRWD1, GTPBP8, HDAC8, HECA, HECW2, HES5, HEY2, HHAT, HIPK4, HMGB2, HS1BP3, HSPA2, HTRA3, IER3IP1, IGSF3, IL11RA, IL15RA, IMPA2, INO80D, INPP4A, INPP5A, INPP5J, IRF2BP2, IRS2, IRS4, ISM2, ITCH, ITGA2B, ITGA8, ITGB3, KCNK17, KCNMB4, KCNQ3, KCNQ5, KCTD12, KDSR, KIAA0232, KIF26B, KLHL23, KLHL33, KPNA3, KPNA4, L3MBTL3, LANCL2, LBH, LCLAT1, LCP1, LDAH, LEF1, LENG1, LHX9, LIMD1, LNX2, LONRF2, LOX, LOXL2, LPP, LRP12, LRRC38, LRRFIP1, LYRM4, LYSMD4, MAFB, MAN1A2, MAP2K3, MAP4K4, MAPK14, MASP2, MATCAP2, MATN3, MBNL1, MBNL2, MBNL3, MCM8, MEGF9, MEIS2, METTL23, MIMS2, MINDY2, MINPP1, MKX, MMP11, MOV10, MRPL24, MRPS31, MSRB3, MSTN, MTMR2, NAA30, NAA50, NACAD, NADK, NAPG, NCAN, NCAPD2, NDFIP2, NDRG1, NDRG3, NECAP1, NEDD9, NEK5, NEK6, NEK9, NFATC1, NFATC3, NINJ1, NIPA1, NOD1, NPAS2, NRIP2, NRP1, NRP2, NRXN1, NSUN4, NTN4, NUDT5, NXN, OIT3, OLIG2, OSBPL2, OSBPL5, OSTF1, OXSR1, PALLD, PALMD, PAN2, PAPLN, PAPSS2, PASD1, PATL2, PAX1, PAX3, PCBP4, PCGF5, PDE11A, PDGFD, PEX11A, PGBD5, PHC1, PHETA2, PICALM, PID1, PIEZO2, PIGK, PIGP, PIP4K2A, PIP4P2, PKP2, PLA2G4B, PLCB4, PLPP4, PLPP5, PLPPR1, PLXNC1, PMVK, POU6F1, PPFIA2, PPP1R12B, PPP1R14C, PPP2R5D, PRICKLE1, PRIM1, PRKACB, PRKD3, PROSER2, PRSS23, PRSS35, PSKH1, PSTPIP1, PTCHD3, PTDSS1, PTP4A2, PURG, PXDC1, PXDN, RAB31, RAB3B, RAB3IL1, RAB43, RABIF, RAD9B, RASGRP1, RASL11B, RBBP8NL, RBFOX2, RBM15B, RBMS1, RCC2, RCOR1, RERG, RFLNB, RHOB, RNF10, RNF4, RNF7, RNF8, RNGTT, RO60, RPE65, RPL19, RPP38, RSPO2, RSPO3, RUNX1T1, RUVBL2, SACK1F, SACM1L, SATB2, SCARF2, SCIN, SDHB, SEC14L1, SEC22A, SEC61A1, SEMA3C, SEMA3D, SERPINH1, SERTAD2, SESN3, SETD7, SF3A2, SFXN4, SGCB, SGSM3, SH3D19, SH3GL2, SH3PXD2A, SH3YL1, SHISA3, SHISA5, SHOX, SIX2, SLAIN2, SLC16A5, SLC19A1, SLC1A2, SLC35G2, SLC38A2, SLC39A9, SLC45A4, SLC60A2, SLC66A2, SLC6A9, SLCO2A1, SMARCAL1, SMG1, SMG7, SMPDL3A, SMTNL2, SNAI2, SNAP23, SNX3, SNX9, SOCS5, SOWAHC, SOX4, SPOCK3, SPRED2, SRBD1, SRGAP1, SRRD, SRSF10, SS18L1, SST, ST3GAL3, ST3GAL6, STARD13, STK17A, STK3, STMN3, STS, STXBP5, SUFU, SUN2, SUPT7L, SYTL5, TAS1R3, TBC1D14, TBC1D2B, TBX20, TCF12, TCHP, TCP11L1, TDRP, TEAD1, TELO2, TGIF2, THAP11, THRB, TJAP1, TMBIM4, TMEM106B, TMEM132C, TMEM169, TMEM181, TMEM184A, TMEM255A, TMEM45A, TMEM64, TMEM86A, TMTC2, TMX3, TNKS, TNS1, TNS3, TOMM6, TPD52L1, TPD52L2, TPM1, TPM2, TRABD, TRAM2, TRAPPC1, TRIB2, TRIM14, TRPS1, TRPV5, TRUB1, TSHZ1, TSNAX, TSPAN12, TSPAN5, TSPAN9, TTL, TUBA8, TULP3, TWSG1, TYRO3, TYW5, UAP1L1, UBE3C, UBLCP1, UBP1, UNC119B, UNC5B, UPF3B, UPK1B, VAX1, VGLL3, VHL, WASHC3, WBP2NL, WDR27, WIF1, WNT5A, YY1, ZBTB47, ZCCHC10, ZDHHC17, ZDHHC20, ZEB2, ZFP36L2, ZHX1, ZNF618, ZNF648, ZP1
Column: 12983_2017_245_MOESM4_ESM.xls-Sheet1-Unnamed_1
Caption: sequenced for four embryonic upper beaks at stages 28/29 (see Additional file 1: Figure S**4**)  The description of expression abundance of the 623 DEGs. (XLS 217 kb)

Paper: PMC5740785
